Paper: PMC2148067
Source: Rummagene, which extracts columns of genes from supplementary tables. Genes are given as human symbols even where the study used another organism, and not in the table's order.

Column: 1471-2164-8-441.nxml--Gene_ID
Caption: with the highest number and total length of human-fugu CNEs are shown in Table **3**  Top twenty TF-encoding genes associated with the highest number and total length of human-fugu CNEs. For genes that are part of conserved clusters, we averaged out the number or length of CNEs present in the whole cluster over the number of genes in that clusterMEIS2IRX3ZFHX1BBARHL2ZFPM2PBX3ZFHX4SALL3IRX1FOXP2ZNF537MEIS1TCF7L2NR4A2IRX6IRX5SOX6LMO4XP_496843.1PAX2
Genes (19): BARHL2 ZEB2 IRX6 FOXP2 ZFPM2 IRX1 SOX6 ZFHX4 MEIS2 TSHZ3 MEIS1 NR4A2 TCF7L2 PAX2 IRX5 IRX3 UNCX LMO4 PBX3

Column: 1471-2164-8-441.nxml--Gene_name
Genes (19): ZFPM2 FOXP2 ZEB2 TCF7L2 MEIS2 PAX2 NR4A2 IRX6 IRX3 PBX3 TSHZ3 LMO4 BARHL2 IRX5 ZFHX4 MEIS1 IRX1 SALL3 SOX6

Column: 1471-2164-8-441-S1.doc-0-Gene_ID
Caption: In the TFCONES database, we have identified in total **1**  Additional data file 1Human TF-encoding genes with more than one ortholog in fugu genome  Click here for file
Genes (35): HMX2 IRF5 HOXA9 HOXD4 SOX14 FOXP1 HOXA11 PGBD1 LBX1 SOX8 SOX6 SOX1 HOXA2 TFEC MEIS2 ARNT2 MAZ SOX3 TARDBP HOXB6 UNCX SOX9 SOX10 PER2 HOXD9 GATA2 DBP HOXD11 HOXB1 HOXB3 RNF31 HOXB5 SNAI1 BHLHE22 HOXA13

Column: 1471-2164-8-441-S1.doc-0-Gene_name
Caption: In the TFCONES database, we have identified in total **1**  Additional data file 1Human TF-encoding genes with more than one ortholog in fugu genome  Click here for file
Genes (34): HOXA13 HOXD4 HOXA2 HOXB5 HOXB3 HOXA10 GATA2 LBX1 SOX8 FOXP1 SOX14 PGBD1 SOX6 SNAI1 HOXA11 SOX1 HOXB6 IRF5 HOXD11 MAZ ARNT2 SOX3 HOXA9 DBP TARDBP SOX9 TFEC PER2 IRF9 MEIS2 SOX10 HOXB1 HOXD9 BHLHE22
